Paper: PMC6841668
Gene lists read by software from the paper's tables and supplementary files (Rummagene). Names were converted to human gene symbols, whatever the organism studied; row order is not kept.

Column: 41467_2019_Article_12987.nxml--Unnamed_0
Caption: samples, resulting in hundreds of DE genes at each time point with fewer than **1**  Study overviewaTime pointD1D2D3D4D5D6D9D12D50/D84
Genes (6): ACKR2, CENPX, DIO2, DIO3, MAB21L3, USE1

Column: 41467_2019_12987_MOESM6_ESM.txt--Dataset
Genes (166): ABCC9, ABCD2, ACTA2, ADAMTS12, ADAMTS2, ADGRA2, ADGRG3, ADGRL4, AKR1B1, ANGPT1, ANGPTL1, ANGPTL2, AP1M1, ARHGEF10, ARHGEF17, ARID5A, ARMCX2, ARSB, ASPA, AXL, BACE1, BICC1, C1orf216, CAVIN3, CCBE1, CCDC3, CCN5, CD34, CERCAM, CHRD, CKB, COL15A1, COL1A1, COL3A1, COL4A1, COL4A2, COL5A1, COL6A1, COL6A2, COL6A3, COLEC12, CPQ, CRIP2, CXCL12, CYBRD1, DBN1, DDAH2, DENND5A, DHX38, DLG2, DNAJC18, DSEL, DZIP1, EBF3, ECM2, EFEMP2, EMILIN1, EMILIN2, ESR1, F8, FBLN2, FBN1, FGFR1, FKBP10, FKBP14, FKBP7, FKBP8, FN1, FSTL1, FZD1, GFPT2, GHR, GNAZ, GPR176, GUCY1A1, IGDCC4, IRAG1, IRF2BP1, ITGA7, ITGA9, ITPKB, JAM3, KANSL1L, KCNAB1, KCNJ8, LAMA2, LAMA4, LAMB1, LAMB2, LAMC1, LDB2, LDB3, LEPR, LGALS1, LOXL1, LOXL2, LTBP3, LTBP4, MAGED1, MAP1A, MAPK8IP3, MEDAG, MLLT6, MMP16, MMP23B, MRC2, MXRA7, MYCT1, NAALAD2, NID1, NID2, NPR1, NRK, NUAK1, OLFML1, OLFML2B, P3H3, PALM, PAMR1, PATZ1, PDE1A, PDE8B, PEG3, PI16, PRICKLE1, PRPF40B, PRRX1, PTGFRN, PTOV1, PTPRS, PXDN, RAB3IL1, RAMP2, RASIP1, RASL12, RECK, RGMA, RUSC2, SCARA5, SDC2, SERPINF1, SHISAL1, SLC12A4, SLC29A1, SLC45A4, SLIT3, SPARC, SRPX, STX2, TAFA2, TAOK2, TEK, TGFBR3, THBS4, THY1, TNS2, TNXB, TRHDE, TSPOAP1, USP11, VIM, WLS, ZC2HC1A, ZNF449, ZNF512B, ZSWIM8
